Paper: PMC6238594
Source: Rummagene, which extracts columns of genes from supplementary tables. Genes are given as human symbols even where the study used another organism, and not in the table's order.

Column: LSA-2017-00016_TableS3.xlsx-Sheet1-Unnamed_8
Genes (78): FAU, RPL10, RPL10A, RPL11, RPL12, RPL13A, RPL14, RPL15, RPL17, RPL18A, RPL19, RPL21, RPL22, RPL23, RPL23A, RPL24, RPL26, RPL27, RPL27A, RPL28, RPL29, RPL3, RPL30, RPL31, RPL32, RPL34, RPL35, RPL35A, RPL36, RPL36A, RPL36AL, RPL37, RPL37A, RPL38, RPL39, RPL4, RPL41, RPL5, RPL6, RPL7, RPL7A, RPL7L1, RPL8, RPL9, RPLP0, RPLP1, RPLP2, RPS10, RPS11, RPS12, RPS13, RPS14, RPS15, RPS15A, RPS16, RPS17, RPS18, RPS19, RPS2, RPS20, RPS21, RPS23, RPS24, RPS25, RPS26, RPS27, RPS27A, RPS27L, RPS28, RPS29, RPS3, RPS4X, RPS5, RPS6, RPS7, RPS8, RPS9, UBA52
